Paper: PMC11565118
Gene lists read by software from the paper's tables and supplementary files (Rummagene). Names were converted to human gene symbols, whatever the organism studied; row order is not kept.

Column: jgo-15-05-2230-supplementary.pdf-0-HHLA2
Genes (11): ICOSLG, LAG3, NRP1, LGALS9, IDO1, LAIR1, PDCD1, ICOS, IDO2, KIR3DL1, PDCD1LG2
